Gene lists read by software from the paper's tables and supplementary files (Rummagene). Names were converted to human gene symbols, whatever the organism studied; row order is not kept.

Genes (36): LRRFIP1 TACC1 SERPINA1 SERPINB5 DUSP15 COL6A3 CDIP1 TNC CCL24 SMTN SULT2B1 PPFIBP2 SULT1A3 SRI SLC39A14 CGREF1 PODNL1 TNFAIP8 HNF4A S100A4 ALS2CL SINHCAF RPL32 RBM26 TTLL12 COL18A1 ACAN SULT1A2 ISLR PAPSS2 PCYT1A CD44 NHEJ1 WSB2 TNFRSF10C E2F5
Column: main.nxml--Symbol
Caption: The detailed information of the top 40 most different AS events was listed in **Table 1**  The detailed information of the top 40 most different AS eventsUpregulatedDUSP15TNFRSF10CCD44S100A4SERPINA1PODNL1ISLRALS2CLPPFIBP2CDIP1SULT1A2TNCCOL6A3TTLL12SRICGREF1COL18A1RPL32DownregulatedRBM26SULT1A3WSB2FAM60APAPSS2TACC1TNFAIP8PCYT1ANHEJ1SERPINB5SMTNSULT2B1CCL24LRRFIP1HNF4ASLC39A14ACANE2F5

Genes (1512): SLC16A9 TRIM29 ZDHHC4 FMO5 SULT1A2 GDPD3 TUBB3 TCF7 DLX4 MYOC PNCK CCL14 RETREG1 PKNOX2 THRB CLCA4 EDN3 KRT17 PRKD2 THAP4 GRIK5 SH3TC2 CXCL11 TCEAL2 TMCO6 NXPH4 CALCA ARHGAP44 ZWINT LGI1 GREM2 SCNN1G CDIP1 TNNT3 FILIP1 VWA2 GRIA1 GRIN2A TFAP2A CALB2 PTK7 HPCAL4 KHDRBS2 CCBE1 HSPB3 TLL1 PKIB SCTR UBA1 ACOT7 RAD51B NOX4 CDKN2B CIDEC NOVA1 SFRP1 SLC5A7 TMPRSS13 BMAL2 FEV CARD14 PRR9 MYOT B3GNT7 PEG3 KLK10 PLEKHG4 RXRG TSC2 MLXIPL GLUL ITGBL1 CBFA2T2 ANGPTL5 TRPC7 ZFAND2B MYO10 ECHDC2 TNNT2 MYH11 RASGEF1C DUSP26 SMPDL3A C11orf86 TP53I3 CCN4 HTR3A HSD11B2 SOX9 XKR4 CBX2 GFRA3 NEBL MRPL52 SERPINB2 LRP1B DCSTAMP MAPRE2 RUSF1 FGF20 MGAT4C TMEM72 CXCL3 CCDC152 NEDD4L LGI3 MAST2 CELSR1 TPM1 DCTPP1 RBM26 NR3C2 SLC51A ABI1 GJC3 AKAP19 SLC67A1 DSG3 GINS4 LGALS9B EPB41L3 NPY1R LONRF2 HSPB6 CALCOCO1 CBLN2 KLRG2 RGS13 PSAT1 ADAMTS2 TRIM40 HNRNPA2B1 SCN2B SRPX SLC15A1 PIRT PXMP2 RBPMS2 XRCC2 LAS1L ATP13A4 CFAP251 CLDN14 SSH3 NFE2L3 CNTN3 CNR1 PDX1 PLN HOXB8 HTR1D SRRM1 FXYD3 ABCA8 POLR3H ADRB3 CRIPTO TMEM236 MED11 ANGPTL7 PTPRJ SIX1 GALR1 TP53INP2 LMOD1 ABI3BP SCNN1B GLP2R CXCL1 SLC26A6 TMEM82 P2RY1 BGN FGF10 CCL23 DAO PRKCB GRIK3 LRCH2 WDR90 SERPINB6 DNAI4 SCN3B ARHGEF16 DIPK1B GUCA2B FNDC9 LAMA1 ABCC2 MAGEA6 CFD MADCAM1 XKRX PKMYT1 BCS1L NRSN1 GFRA1 SECTM1 PCSK5 SDCBP2 KCNMB1 DENND2A S100P RHOF RASSF10 ATP2B3 SCN11A RALGDS LGALS9C VSTM2A SLC4A10 SAPCD2 ANKRD13B CALY GK ACSL6 ICAM3 MATN3 AKAP17A ASPA KRT9 FCER1A RNF43 ABTB1 TACR2 CGREF1 NRXN1 FGFRL1 KLK8 FAP TH GAP43 DIRAS1 RECQL4 LARP6 RNF183 GRIK1 LGALS2 RPL39L KCNS2 PTGS1 NTN1 GPR15 PMP2 RUMY1 DEFB1 CA12 TNNT1 ZP3 RPH3A MYBL2 EFHC2 KRT23 TMEM171 DBNDD1 SAXO5 PPM1H LEF1 VAMP2 FAM163B PGGHG SCN7A PTP4A3 CASR TMPRSS3 OBSCN APOC2 CELSR3 PLEKHN1 CHI3L1 WFIKKN2 CA2 GNG7 EPYC EDN2 FABP2 CNTN1 SELENBP1 MT1F AQP1 SLC6A15 TRIB3 UCN SLC17A7 MEP1B CXCL17 BCL2 SLC8A3 LARGE2 EEF1G ROGDI ITGB3BP KRT16 ADAP1 KRT6A MOGAT2 CAMKK2 KCTD4 ABCE1 ZNF76 THBS2 LRRC8E CUX2 CSTF3 SAA2 RTN4 LGALS3BP MYLK PIANP ATP6V1G2 SSBP4 CHL1 VCL IL6R SLC4A4 FGFBP2 LUZP2 ENTPD3 CLDN1 ABHD3 SEMA3E DUSP9 HPGDS MEX3A C1QTNF9 ARMCX5 ZIC2 LIPC SCRG1 CD300LG ZBTB16 WNT2 SULT1A3 GCG DUSP4 TSPAN8 PCK1 S100A4 TCN1 WDR72 SH3BP2 NXPE4 IGSF11 TMOD1 P2RY12 MAP3K20 GFRA2 LGI4 HEXB B3GALT1 VXN IZUMO2 SLITRK3 SLC9A3 FAM180B RASSF7 STRA6 SLC22A11 NPY2R LDB3 CTTN PBX4 CLEC5A FGB MAPK4 ACAA1 NR5A2 KIF4A MCFD2 MYOM1 CAMKV WNT7B CCNP PI16 FARS2 HNMT MFAP2 CYP4B1 MOGAT3 DAND5 TNFRSF10C NDRG2 PGM5 ABCG2 MUC6 VSNL1 KCNH8 SPDYC SGCG IRF4 AOC3 KRT1 TLX1 STC1 CA4 FAM107A PDZRN4 ECRG4 DECR2 CDKN2A CLDN8 RELN DUSP15 NTPCR RBM24 DHRSX C11orf24 BMP3 CHRDL1 TMIGD1 AICDA PBLD DSCAML1 PLAU INPPL1 TNFRSF13B ULBP2 KLK6 COX17 SUPT4H1 GPT LYNX1 COL10A1 SSTR2 SLC39A14 SLC7A14 ZNF726 E2F5 ASCL5 HAPLN1 RHEX SORCS1 TFF2 ADH1C DPF3 MRTFA HPSE2 SULT2B1 LRP8 CLU CHST5 SLC17A8 MT1G USP1 TCL1A OSM BEST4 NLGN1 GSG1L PHLDA1 MMP3 ANPEP TESC CR2 LGALS4 NBEA COL6A5 IQGAP3 RBM20 LYPD8 NEFM PHOX2A KCNE2 GAD1 SVIL GRIN2D ACP1 TMEM132A CCNO SLC10A2 SCG3 DNER CLDN11 AGT MACC1 KIF5C CLEC9A SULT1B1 PDE3A STAP1 REEP2 GCNT4 SLCO1B3 LRAT TIMP1 PEX26 GCNT3 SOX14 LMTK3 RBFOX3 PPP1R12B PDE2A CYS1 COL18A1 SERPINE1 GJA3 ZNF283 SH2D7 SLC16A12 PCSK9 PCP4L1 SLC13A3 FXYD6 PAPSS2 ANK2 CEACAM7 SPATA12 C1orf54 SCIN NKAIN3 RPS21 GPR88 SYNPO2 PPY SULT1C2 TRPV3 GJB4 B3GALT5 ATP2B2 COL12A1 PLA2G3 BTNL3 FRRS1L CCDC68 NKPD1 ARL4A CALD1 MDFI UGT2A3 PLIN4 POU3F3 NPY5R ADCYAP1R1 ANTXR1 PHYKPL FGF19 DHRS11 SLC2A4 OSR1 ITPRID2 CORO2B COXFA4L3 TPH1 SLIT3 PAX9 EPS8L1 RBM39 LYVE1 ABCA6 SH3KBP1 SLC26A3 ASB5 KIF16B AUNIP ASNS METTL24 CLEC10A TNIP1 HS6ST2 FCRL4 F2 ZNF536 KRT20 COL1A1 AFF3 SEZ6L KCNK3 CDC25B HAND2 SH3YL1 RPL32 SLC26A9 CST2 SLC60A1 KCNMA1 PSORS1C2 PKP1 MFAP5 MMP10 ISLR AQP5 CYP2C18 CSF2 NEGR1 NTRK3 TTC16 TINCR DMRTA1 EVA1A COL7A1 SINHCAF HTR4 PAQR4 TMEM74B DBNDD2 TNFSF9 GLS2 UBR4 NT5DC4 TEAD4 CSF3 CES3 OGN ELANE HSPB7 RPS3A SORCS3 EPOP HSD3B2 DHRS7C WSCD2 CPED1 MCF2L CST1 MACIR OLR1 SCUBE2 HS3ST6 STXBP5L FADS6 FEZF1 ADTRP NPFFR1 NRG4 UNC5D IGFL1 PRSS2 PPP1R3C GOLGA7B TG PRKCG SEC14L5 CASP5 TCEAL7 SLC6A6 MARK3 SGK1 UBE2G2 NTMT1 MUSK ISCU DPP6 NRG2 CYP3A4 CA9 TNXB MYL9 TTLL6 VEGFD PIWIL1 PRMT2 RPL6 OTX1 ECE1 SLC30A10 NR1H4 NR2F2 IL11RA KCNIP4 RERGL GGT1 TNS1 MMP11 STAB2 SH3GL2 TRABD MOBP TLR10 CD22 ABCB5 RNF112 MS4A1 FOXD3 PSD ASPG SCG2 DMBX1 SCN9A SMIM7 TMEM179 DHRS1 GCNT2 STMN4 KIAA0513 CD177 CDH3 AP1S2 KISS1 LY6G6D ONECUT3 PDE6A EPHA7 SLC11A1 SLC7A5 UBAP2 UGT2B15 CLDN23 C2CD4A RAET1L PABPC1L SESN1 IL32 RHBDL2 CHAT PPP1R14A OMD MS4A10 SLC9A2 EPHX4 AMPD1 MS4A12 TSPAN7 C14orf132 SIX4 ZMAT4 ACTN1 RAD51AP2 FGL2 NUGGC HS6ST3 GTF2IRD1 ATP6V0D1 CDKL2 PGR SLCO4C1 CREB3L3 SRI TMEM100 ENHO SHISA2 ATP6V1C2 SCGB2A1 CPB1 SYT4 DAPK2 NLRP7 PCOLCE2 RABEPK ZNF229 PDK4 KCNQ5 GDNF MMP28 CWH43 TRIP13 MT1M TBC1D15 NEXMIF SHROOM1 FDCSP TAOK3 DMKN TUBAL3 UGT2B17 LEMD1 FLCN SLC8B1 SVOPL BMP5 SLAMF9 TREM1 HOXC11 S100A2 CYBRD1 JAM2 MSX2 UNC80 MYOM3 ZNF771 CADM2 ACSL5 MMP23B MTHFD1L GABRG2 EGFL7 HTR3C MALL PRKG2 SLC17A9 EPHA5 SMYD1 PDE4D ZNF492 TBC1D17 NLGN4X CDH19 OLFM3 CHODL ITM2C LRRFIP1 IL11 C1orf115 TNNI3 SOX1 TNFSF15 IRX3 HCAR3 CCDC78 SFRP4 GUCA2A AMH BCAM SHISAL1 RPL18A CMTM5 KLRB1 EEF1D ABCB11 PLCD1 ADCK5 HBB ACSM5 GPM6A SFTPD GRK1 TMEM35A POU5F1B WNT3 EMILIN3 APOA2 MLLT3 RUNDC3B TTLL12 NAXD NPSR1 CACNG8 PPBP KRT75 CASQ2 CD36 ERFE FRMPD4 FLT3LG ETV4 SRMS MASP1 SLC18A3 FAM227A SOX30 NKD2 KLRF1 FMN2 CRAT CXCL12 STK31 SRPX2 TNC SERPINB7 KLHL35 BEST2 NIBAN1 TTC31 FASTK STRIP2 CRHBP DCLK1 PCSK2 DDN OTOP2 SFTA2 UBE2Z KRTAP5-1 ADCY5 INSL5 KRT80 LCN10 ABCD1 GSTM5 FHL1 ISX LDHD CRABP1 PODNL1 CDHR2 SNTB1 ARHGAP20 CHST4 PPP2R2B JPH4 HBA2 SMAP1 PYY HMGCS2 TMEM220 IL4R DKK4 PHETA1 PPM1M SH3BP4 MAB21L2 ATRNL1 C7 KCNMB2 DMPK MT1E NEFL GHR TCEAL5 HMCN2 IPO11 RERG KREMEN2 PKHD1L1 MAPT CHRM2 HPGD TTC7A EGFL6 RND2 CLCNKB MAL IBSP CDK5RAP3 DMD NPTX1 TSPAN1 CCL24 RNF152 ULBP3 TNK2 MIOX REG1A SEMA6A DSG4 RIC3 MGAT4B GGA3 DSC3 SNTG2 SPOP RAB3C GABRE PYGM ASXL3 KIF1A TACC1 KRT6B PAH SCARA5 SULT1A1 ONECUT2 PDZD4 AZGP1 SEMA3D POPDC2 SERPINB5 CXCL5 ENPP6 LIMA1 CLEC3B FAM135B PRSS22 HAGHL HDAC9 FYN MS4A15 AQP9 KY WSCD1 SLC9A9 FLNB EXOC7 CNKSR2 CITED1 RGS22 SSTR5 LY6D ZFP30 BMX KLF4 CFAP92 SLC6A20 ALDH3B2 THOP1 KCNG3 TBX15 MYEOV ARL14 FABP1 GNG8 CD44 PLAAT2 ZNF875 CA1 AJUBA EN2 SLC3A2 UGT1A10 EYA2 LILRB5 PLCL2 SLC17A1 ATP1B2 UNC93A SPIB FCRLA MIPOL1 COL6A3 TPD52 LCN6 MYOCD TEX11 MT2A ELAVL3 PHOX2B PHLPP2 ALK SLC25A34 P2RX2 NPY PTN HABP2 CYP4F12 FCGBP DYNC1I2 PKD1L2 ALS2CL PLCXD3 ELF5 OSBPL1A RPS27A PLAC8 CPNE7 ASPHD1 LHFPL7 STUM FANCD2 PRKAG2 VIP GSDMA SIDT2 SLC35D3 STXBP2 TP73 GPS2 IGF2BP3 MUC5AC FMO2 MYPN NPW CLDN16 COMP MESD PPP1R1A ULBP1 ADH1B OCEL1 FXYD5 NT5C3A TMEM130 BEST3 ST8SIA3 LPCAT3 CCR8 ENTPD5 APLN ADAM12 VPS9D1 MAB21L1 USP2 CRTC1 SCN3A WDR17 SFRP5 ERVFRD-1 LPO CLDN2 SYTL2 SLITRK2 BEX1 CCN5 DYNC1I1 CEND1 CTSG SYTL1 SCGN ZG16 ARPC1B RHPN1 OCIAD1 HLF EIF3B TRAPPC14 RGS16 BMP7 GRIA4 CRYAB MT1H ELAVL4 NXPE1 ANO7 KCNK9 FAM131C TNFRSF12A ATP6V0D2 RHCG ANGPTL1 DES NKD1 MRPL30 PLCE1 PCDH10 ARMC6 C6orf15 TMEM253 VSIG2 CD79A MEIS3 CP TACSTD2 MAOB DPEP1 ADRA1A RIMS4 BCAS1 SALL4 FJX1 EPB41L2 BICDL2 CLK3 LCN12 SHF TBXAS1 TMEM151B NDUFA3 DIRAS2 SPRR3 SIGLEC8 CPEB1 SLC75A1 MAPK15 HSPB8 CPXM1 ATP11A SLC35F1 PLEKHA1 TFR2 MAMDC2 PCYT1A SPEG SLC13A1 HTR7 ANO5 LMF1 KRT7 PLP1 PPP2R3A PGC INHBA JPH2 TSPEAR ZNF814 SLC38A4 CCDC158 CMA1 SALL2 CHST9 TMEM37 EEF1A1 SLC17A4 TUBB4A NEUROD1 ABCD2 SPOCK3 KALRN SLC8A2 ABCC3 SYNM SLC23A1 KCNB1 C1QTNF7 NSG2 KLK11 SMKR1 TRIM9 G6PC1 KIF5A KLK7 MMP8 APOL2 RSPO2 LOC102724971 GSDMB ASB2 TMEFF2 MT1X ALKAL1 TMEM175 IDS PDE9A SPARCL1 HDAC10 SPATA20 ENTREP1 LRRC19 REG1B SLC5A11 CST4 SPIN2A TM6SF2 SLC26A2 FLNC MSX1 NEB SEMA4B CXCR5 NRBP2 IMMP2L SP8 UGT1A1 C16orf89 GPR15LG UNC5C CD55 NOS3 SPP1 CNTN2 GNGT1 IGFBP6 NFASC ADAMTS12 BCHE MORN5 BTBD16 PLAC9 ADAMTSL3 LGR5 CNGB1 BAALC MEP1A PRSS33 GHDC PTCHD1 GPM6B HSD17B2 PCDH9 ABCA9 SLCO4A1 GNG3 ACSS2 SMOX SLC51B NOS1 DNMT3A FSIP2 EPHA6 ZIC5 TLE2 ZNF670 PUS7 IRAG2 POMGNT1 TNS4 RDH16 CNTN4 MYADML2 IRX5 ZC3HAV1L PNPLA3 CABIN1 CELF4 CADM3 RAB9B MAP6 TANK ALDH18A1 NTNG1 STPG4 WSB2 ATCAY SPTBN5 FOXQ1 DACT3 AKR1B10 GPS1 SRPK2 AKR1C4 DISP2 NKX2-3 OTOP3 SST TMCC3 CA7 CA10 ATG16L2 PADI2 STMN2 ASCL2 ATG9B SERPIND1 CNTFR TMT1A PTGDR BTNL8 SI GCSAML FOXD1 SELENOP PANK1 HRCT1 PPFIBP2 CRB3 DHRS2 FCER2 ACAN RABEP2 IL23A PTPRH POPDC1 JPH3 GABRD COL19A1 FNDC11 FOXK1 RGS9 GRHL3 RYR3 GDF15 GLDN AP1G2 TRPM6 ALPI CD163L1 UGP2 NR1H3 MPZ TACR1 AARD CCSER2 CCDC69 PRSS56 STC2 MUCL1 FOXF2 TAT MMP7 MELK MMP13 ACTG2 ANKS1B CAVIN2 RASSF5 GBA3 LRRN2 SLC10A4 MAN2C1 ABLIM2 SEMA6D MMRN1 CTNND2 SYT10 GRIN2B APOB TAGLN3 LIMS1 PDLIM7 HAND1 CCDC169 WT1 GPR27 DSG1 HTRA3 HTR3E XDH ARAP1 CILP NECAB3 HM13 LMO3 CEACAM1 CXCL6 ZDHHC15 FOSL1 OXTR ODAM AXIN2 C5orf46 CORIN SLC6A19 HILPDA ADHFE1 DHRS9 PRR7 F13A1 AQP8 SMTN GSTA1 UGT1A8 GDPD2 GGTA1 COL11A1 NECAB1 BEND5 RBM47 CCL28 RSAD1 ESRRA CIMIP2C RRM2 UHRF1 EDIL3 SIM2 MMP1 KRTAP13-2 LIFR SPINK2 CHP2 GDPD5 CNN1 ESM1 HHLA2 IL1RAP NGB AHCYL2 CLVS2 HSF4 ASTN1 ANGPT2 CELA3B PENK P2RY14 TGFBI KLC3 SLC66A2 PRIMA1 SLC25A35 LRRC36 SLC4A11 IGFL4 SPTBN2 SNRPD3 FUT1 UCN2 STOX2 DNAAF4 TNFAIP8 DPT ADAMTSL1 CDK18 CYP2W1 TRHDE HNF4A SYNJ2 L1CAM PRKACB GRB7 S100B RNF150 KIAA1549 GFER NHEJ1 DOK4 SLC27A6 KRT24 CD58 TMEM255A SLC7A11 GPR3 NBPF1 IL1A FOXP2 DCUN1D4 NPC1L1 NOTUM GRIA3 CHGB CD160 PTK2 CPM FN1 HMGCLL1 KIF26B ATP1A2 GRHL1 CHGA SP5 SH2D6 ZDHHC22 AADACL2 TMEM59L AGTR1 B4GALNT2 COQ10A COASY TRIM72 LMX1A PRELP CEL KRT222 SYT7 ANXA8L1 MAGEB17 LIMK2 CTHRC1 BLK VWC2 TNFRSF17 GJB5 SCD UCHL1 LTBP3 CBY2 DNAH2 LY6G6C PRPH C14orf180 LYRM1 ADAMDEC1 PRKAA2 FXYD1 ERN2 C2CD5
Column: mmc4.xls-b-Unnamed_4
Caption: occurred in DEG. Fig. 3c summarized the results and detailed information were provided in **Supplementary Table S4**  Supplementary Table S4The relationship between DEAS and DEG

Genes (82): ITPRID2 RHBDL2 UBR4 THOP1 FASTK LIMS1 GTF2IRD1 ZP3 CSTF3 SLC26A6 NDUFA3 ISCU MESD GSDMB ITGB3BP FANCD2 ANGPT2 CABIN1 TANK IPO11 NBPF1 LYRM1 AQP1 ABTB1 SIDT2 RPS27A ACAN PEX26 ALS2CL SYTL1 UBAP2 DBNDD2 COX17 ERN2 SH3YL1 MAP3K20 EIF3B DNAAF4 TACC1 PDE4D CALCOCO1 CXCL12 CLDN11 RPS21 TRABD SSH3 NEDD4L SOX30 HNMT IL32 TCF7 DHRS1 DENND2A LIMK2 EPB41L2 SYTL2 TBC1D15 VCL ABHD3 APOL2 TUBB3 IL4R TBC1D17 POLR3H FYN COL6A3 SLC8B1 VAMP2 CRB3 WDR90 RBM47 PRMT2 ZNF670 SLC75A1 GINS4 ACAA1 SEMA4B SPOP EGFL7 ABLIM2 PUS7 MMP23B
Column: mmc8.xls-mosdfs-Supplementary_Table_S8_Multivariate_analysis_of_CRC_prognosis-related_DEAS_events
Caption: analysis were further assessed by multivariate analysis to identify independent prognostic indicator in CRC (**Supplementary Table S8**)  Supplementary Table S8Multivariate analysis of CRC prognosis-related DEAS events

Genes (371): LRRFIP1 BCS1L ROGDI MRPL30 TANK ANTXR1 GRB7 RBM26 GTF2IRD1 CBFA2T2 NR2F2 ZNF670 ACSL5 OCIAD1 AP1G2 IL1RAP CRTC1 NEDD4L ABCD1 RPL6 CCSER2 TBXAS1 TP53I3 ARAP1 IPO11 FLNA DIPK1B FLNB SMIM7 ICAM3 NT5C3A RUMY1 RBM47 PEX26 PCSK5 TAOK3 CDKN2A THAP4 NRBP2 LAS1L ARHGEF16 ESRRA RASSF5 PANK1 RBM39 EPS8L1 NAXD ARMC6 SUPT4H1 RABEPK MYO10 GLUL SNRPD3 ISCU TNK2 ZNF283 LGR5 CRAT HNRNPA2B1 PXMP2 GSDMB CDK5RAP3 SLC75A1 DECR2 TRABD FLCN ATG16L2 KLK10 TUBB3 BICDL2 TPM1 RABEP2 MRPL52 THOP1 UBAP2 TPD52 ASNS RPL18A CSTF3 E2F5 SAA2 IMMP2L FANCD2 ALS2CL LTBP3 SSBP4 STXBP2 NBPF1 ADCK5 SPIN2A HTRA3 BCL2 SLC25A35 TNC EEF1D ADAMTS2 ZFP30 PLEKHA1 HM13 SPATA20 COL6A3 SYT7 CLDN11 RPL32 TLE2 CGREF1 DHRSX LGALS4 MESD VPS9D1 CYP4F12 ERN2 NASP AP1S2 EEF1A1 LEF1 DBNDD2 DCTPP1 GABRE RTN4 PPM1M CD58 TMCO6 GINS4 PRKACB MARK3 NECAB3 TCF7 ABCC3 EPB41L2 SSH3 ADAP1 PHETA1 USP1 FASTK SYNJ2 RPS21 LARP6 ALDH18A1 UBE2Z ZWINT SIDT2 DYNC1I2 TACC1 CDIP1 SRPK2 ABCE1 SMTN MCFD2 NDUFA3 RASSF7 MYH11 UBA1 COQ10A GGT1 DMKN MEIS3 RALGDS APOL2 FXYD3 RETREG1 SPOP ARPC1B ABTB1 KIAA0513 LPCAT3 SVIL IDS PODNL1 MAST2 PHLPP2 DCUN1D4 SINHCAF GPS1 UGT1A1 DMPK SERPINB6 SESN1 SHF SGK1 CABIN1 SH3BP2 MAP3K20 TSC2 MAPRE2 PUS7 MOGAT3 PRKD2 SH3YL1 LGALS3BP ANO7 S100A4 PATJ NRG4 COL12A1 NHEJ1 PCYT1A C1orf54 FOXK1 TSPAN8 CD55 GGA3 PTPRJ LIMK2 MLLT3 SYTL1 HEXB MMP23B CORIN SLC67A1 SLC3A2 PLCD1 VCL ACP1 SULT1A2 DNAAF4 TNFSF15 VSNL1 LMF1 ABHD3 TRPM6 APOC2 ECHDC2 OCEL1 SULT1A3 ECE1 EXOC7 ACAN NFASC IL11RA SLC39A14 HNF4A RPL39L ACSS2 DHRS1 MGAT4B CALCOCO1 GHDC DUSP15 BCAM RHBDL2 SHROOM1 LIMA1 GFER SH3KBP1 ARL4A RAD51B NDRG2 DOK4 SERPINA1 TNFRSF10C SLC66A2 UBR4 FYN MAN2C1 CAMKK2 COX17 TTC7A DBNDD1 DNMT3A CALD1 CLK3 CD44 ZFAND2B KIF4A MCF2L ARMCX5 TNIP1 ISLR FARS2 NTPCR ACAA1 PPFIBP2 SOX30 WDR90 POLR3H MRTFA RSAD1 KIF16B SLC8B1 STRIP2 CDK18 IL32 CCL24 PRMT2 OSBPL1A ACOT7 DNAH2 TTLL12 ANGPT2 EEF1G ITPRID2 TMEM175 ZNF875 CTTN COL18A1 PDLIM7 C2CD5 C11orf24 ZNF76 TBC1D15 VWA2 SYTL2 SLC26A6 ZNF771 NAPRT NR1H3 CCL14 PDE4D GPS2 ABLIM2 RUSF1 ZDHHC4 RHOF WSB2 DTNA TBC1D17 HNMT SH3BP4 AQP1 OBSCN KALRN PTK2 POMGNT1 EGFL7 ZP3 LYRM1 IL4R LIMS1 INPPL1 SMAP1 SEMA4B SULT2B1 VAMP2 SRI CXCL12 CES3 ITGB3BP RPS27A GK CRB3 UBE2G2 FXYD6 SRRM1 ACTN1 MIPOL1 AKAP17A S100A2 TTC31 PHYKPL NTMT1 RPS3A TNFAIP8 FN1 TINAGL1 MELK PTK7 TRAPPC14 MED11 DENND2A SERPINB5 ABI1 COASY DAPK2 ZNF814 HDAC10 ATP6V0D1 UGP2 PAPSS2 PRKAG2 MACIR
Column: mmc3.xls-difvs-Supplementary_Table_S3_The_detailed_information_of_the_detected_differently_expressed_AS_events
Caption: ESs, 76 ATs, 57 RIs, 18 ADs, 14 AAs and 1 ME (Fig. 3a; **Supplementary Table S3**)  Supplementary Table S3The detailed information of the detected differently expressed AS events

Genes (353): UBE2Z TUBB3 CRAT DCTPP1 SLC67A1 LIMS1 DIPK1B RPS3A PLCD1 LIMA1 SAA2 RSAD1 CORIN ERN2 ATP6V0D1 VSNL1 EEF1G UBAP2 MAPRE2 SIDT2 MAP3K20 NTPCR SGK1 GPS2 TRPM6 ISLR ATG16L2 PPFIBP2 ARMC6 ZDHHC4 ABCC3 RPL32 GSDMB NR2F2 ADAP1 PEX26 INPPL1 FN1 RASSF7 MRTFA VPS9D1 SRI OCIAD1 IL1RAP TPM1 TLE2 CBFA2T2 TMEM175 FLNB NECAB3 GGA3 SULT1A2 PHYKPL SLC39A14 RBM26 CDIP1 RAD51B DECR2 DENND2A DHRSX MARK3 EPB41L2 NBPF1 AQP1 ALS2CL TTC7A RPL39L ARHGEF16 PXMP2 SUPT4H1 HNF4A TCF7 ACOT7 PHETA1 RABEPK PRMT2 ECHDC2 DAPK2 WDR90 NAPRT AKAP17A NRG4 TRAPPC14 RBM47 TBC1D15 PRKACB PDLIM7 KIF16B ABTB1 SH3BP2 SULT2B1 IMMP2L CTTN FASTK PRKAG2 CGREF1 BCAM SYTL2 TNK2 SRPK2 ZP3 MAST2 FXYD3 FANCD2 COX17 CAMKK2 EXOC7 OCEL1 CDK5RAP3 UBE2G2 TNC RHBDL2 ITPRID2 DTNA IL4R ADCK5 CDKN2A SHF STRIP2 UGT1A1 TBC1D17 LMF1 SRRM1 NDUFA3 PANK1 RPS21 SPOP FXYD6 LARP6 ACAA1 TTC31 HM13 ROGDI SLC3A2 ZNF670 ZNF283 UBR4 GINS4 DOK4 C2CD5 CALCOCO1 TP53I3 LTBP3 ABCE1 DNAH2 PUS7 HEXB SERPINB5 NASP CABIN1 MED11 NTMT1 S100A2 SOX30 RALGDS CRTC1 SERPINB6 MCF2L ARPC1B MESD TACC1 RTN4 MMP23B AP1S2 MYH11 APOC2 IL32 KIAA0513 THOP1 DCUN1D4 MRPL52 FYN SYTL1 LIMK2 PTK2 ANTXR1 RPL6 ACTN1 GPS1 OSBPL1A GK S100A4 OBSCN COL6A3 KALRN TANK EPS8L1 TNIP1 EGFL7 NDRG2 DMKN SPATA20 FLCN GHDC DBNDD1 MAN2C1 ICAM3 DUSP15 CCL14 GGT1 CCSER2 SMIM7 MOGAT3 TINAGL1 ANO7 ASNS TNFAIP8 COASY NT5C3A WSB2 CXCL12 ABLIM2 FOXK1 COQ10A LGALS3BP C11orf24 PRKD2 FARS2 DHRS1 TMCO6 HDAC10 APOL2 NAXD ITGB3BP PATJ TSC2 E2F5 ANGPT2 CES3 LEF1 ABHD3 TAOK3 SLC25A35 SMAP1 ACSS2 POLR3H DMPK PHLPP2 MIPOL1 SYNJ2 MCFD2 RPS27A SESN1 CCL24 SH3BP4 ZNF76 VCL LPCAT3 MELK CRB3 LGR5 SERPINA1 MLLT3 STXBP2 SSBP4 AP1G2 CSTF3 RPL18A COL18A1 SH3KBP1 LYRM1 SYT7 DNAAF4 CALD1 TSPAN8 NHEJ1 SSH3 NEDD4L THAP4 NR1H3 SNRPD3 PCSK5 SLC8B1 ARAP1 PTPRJ ZFP30 SLC66A2 ACP1 SINHCAF LGALS4 TPD52 SHROOM1 IPO11 PCYT1A MRPL30 GRB7 PTK7 KLK10 EEF1A1 VAMP2 SH3YL1 CD44 RABEP2 ZNF814 SLC75A1 DBNDD2 COL12A1 TNFRSF10C MYO10 VWA2 CLDN11 BICDL2 ZNF875 NRBP2 ISCU ALDH18A1 TTLL12 ESRRA PPM1M ZNF771 PAPSS2 ABI1 CLK3 TRABD PODNL1 USP1 ADAMTS2 IL11RA RETREG1 LRRFIP1 RHOF SMTN BCS1L ACAN DNMT3A TNFSF15 HTRA3 PLEKHA1 HNRNPA2B1 MEIS3 ZFAND2B SEMA4B HNMT TBXAS1 ZWINT CTHRC1 DYNC1I2 GTF2IRD1 SLC26A6 ACSL5 BCL2 UGP2 MACIR CD58 GFER PDE4D C1orf54 MGAT4B SVIL POMGNT1 ARL4A RUSF1 CYP4F12
Column: mmc7.xls-oscox-Supplementary_Table_S7_Univariate_survival_analyses_of_DEAS_for_OS_and_DFS
Caption: value (median cut). Then univariate survival analyses for OS and DFS were conducted respectively (**Supplementary Table S7**)  Supplementary Table S7Univariate survival analysis of DEAS for OS and DFS

Genes (67): PCBP1 ESRP1 DAZAP1 SRSF11 HNRNPC YBX1 RBM4 RBM5 KHDRBS3 HNRNPH2 RBFOX1 TIA1 HNRNPA3 SRSF6 PTBP2 TIAL1 SRSF10 ZRANB2 KHDRBS2 HNRNPA1 SRSF7 RBMX SF3B1 TRA2A ELAVL1 SYNCRIP SRSF4 CELF1 RBM25 HNRNPL CELF2 SRSF5 HNRNPF RBFOX2 HNRNPA0 PTBP1 HNRNPU SRSF2 SRRM1 HNRNPDL HNRNPA2B1 NOVA2 TRA2B PCBP2 HNRNPLL ELAVL2 MBNL1 HNRNPK SF1 SRSF9 SRSF3 FMR1 FUS ELAVL3 HNRNPH1 SRSF1 ESRP2 HNRNPH3 NOVA1 QKI KHSRP SFPQ HNRNPD TARDBP ELAVL4 HNRNPM KHDRBS1
Column: mmc5.xls-Sheet3-Unnamed_1
Caption: CRC. By hand-curated screenings of literature and databases, we firstly identified 71 splicing factors (**Supplementary Table S5**)  Supplementary Table S5The detail of the 71 experimentally validated splicing factors

Paper: PMC6197784
